Paper: PMC3040720
Gene lists read by software from the paper's tables and supplementary files (Rummagene). Names were converted to human gene symbols, whatever the organism studied; row order is not kept.

Column: 1471-2407-11-31-S2.XLS-Sheet1-Unnamed_1
Caption: Nineteen samples were EGFRhigh and 3**2**  Additional file 2Table S2. 79-gene signature (40 up-regulated and 39 down-regulated) distinguishing EGFRhigh/mutated samples from EGFRhigh/WT samples  Click here for file
Genes (67): ABI2, ACOT4, ADAMTSL4, ADORA1, ALG10, ATRN, AZIN1, C8orf76, CCDC28A, CCL24, CDK16, CLMP, CRIPTO, CSTF2, CYBA, DFFA, FABP3, GALC, GNB3, GPN1, GPR107, GYG2, HP1BP3, IRAG1, KIR3DL3, LCE1A, MEGF10, MFSD11, MMP16, MRPS14, MTF1, MYCBP, NEU1, NEUROG1, NUCKS1, OGG1, OMP, OR5D16, OR5M11, P2RX2, P3H4, PI3, PIP5K1C, PSMA2, PTPRA, RETSAT, RWDD4, SAC3D1, SGMS1, SKIC8, SLC26A2, SLC49A4, SNUPN, STAU1, STYX, SUMO2, SYNGR3, SYNJ2BP, SYNPO2L, TC2N, TXNDC2, UHRF2, UMPS, VMA12, VPS72, YME1L1, ZNF45

Column: 1471-2407-11-31.nxml--Gene_Name
Caption: a panel of 29 genes which were differentially expressed between EGFRhigh and EGFRlow tumours (Table**4**)  Differentially expressed genes selected in samples mutated for EGFR TK domainGSTT1ABCC4DMXL1SLC39A6EAF2KLK3COLEC12IQGAP2MTAC2D1HMGN1STYK1MOSC1SERPINB6ANXA3CES1DOK6FOXC1UNC5BEYA4IFI44LZFP36L2NUCKS1KLF2DYNC1LI2MAP9GP2UBOX5
Genes (27): ABCC4, ANXA3, CES1, COLEC12, DMXL1, DOK6, DYNC1LI2, EAF2, EYA4, FOXC1, GP2, GSTT1, HMGN1, IFI44L, IQGAP2, KLF2, KLK3, MAP9, MTARC1, NUCKS1, SERPINB6, SLC39A6, STYK1, TC2N, UBOX5, UNC5B, ZFP36L2
